Paper: PMC6105279
Source: Rummagene, which extracts columns of genes from supplementary tables. Genes are given as human symbols even where the study used another organism, and not in the table's order.

Column: v1.xml-TABLE_1-Gene
Genes (8): TLR1 TLR2 TLR3 TLR4 TLR6 TLR7 TLR8 TLR9
